Source: Rummagene, which extracts columns of genes from supplementary tables. Genes are given as human symbols even where the study used another organism, and not in the table's order.

Genes (1252): AAK1 ABCA1 ABCA7 ABCF2 ABCG1 ABHD16A ABHD5 ABI1 ABL2 ACAP1 ACOX1 ACSL1 ACSL3 ACTN1 ACTN4 ACVR1B ACVRL1 ADAM19 ADAM9 ADAMTSL4 ADAP1 ADARB1 ADCY3 ADGRE2 ADGRG3 ADIPOR1 ADK ADM AFAP1 AFF3 AFF4 AGFG1 AGO2 AGPAT2 AGPAT4 AHR AKAP17A AKT2 ALCAM ALG2 ALOX5AP AMPD2 ANAPC11 ANAPC15 ANKHD1 ANKRD28 ANPEP ANXA2R ANXA3 ANXA6 AP1G1 AP2A2 APBB3 APMAP APOBEC3A APRT AQP9 ARAP2 AREG AREL1 ARFGAP3 ARFGEF2 ARFIP2 ARHGAP26 ARID5A ARID5B ARIH1 ARL16 ARL3 ARMCX3 ARPC5L ARPIN ARPP19 ASGR1 ASGR2 ASPH ASPSCR1 ASXL1 ATF3 ATF6 ATOH8 ATP11B ATP13A2 ATP13A3 ATP1B2 ATP1B3 ATP2A2 ATP2B1 ATP2B4 ATP5F1B ATP5PF ATP5PO ATP6V0C ATP6V0D1 ATP6V1C1 ATP6V1F ATP8B4 ATXN7 AURKAIP1 B3GALNT2 B3GALT6 B3GAT3 B4GALT5 BASP1 BATF BAZ1A BCAP31 BCKDK BCL2 BCL2A1 BCL2L11 BCL3 BCL6 BCL7B BCR BECN1 BEST1 BEX4 BIK BIN1 BLOC1S1 BLOC1S4 BLOC1S6 BLVRB BMP2K BRCA2 BRWD1 BST1 BTAF1 BTBD19 BTBD6 C12orf57 C12orf60 C17orf107 C19orf25 C1QA C1QB C1RL C1orf162 C5AR1 C5AR2 CAB39 CALHM6 CANT1 CARD19 CARM1 CARS1 CBX6 CCDC122 CCDC47 CCDC69 CCDC71L CCND3 CCNH CCNL1 CCR1 CCR2 CD14 CD163 CD244 CD300C CD300E CD58 CD63 CD69 CD7 CD81 CD82 CDA CDC25B CDC40 CDC42EP2 CDC50A CDK2 CDK20 CDK2AP2 CDKN1A CDKN1B CDKN2B CDKN2D CEBPB CEMIP2 CENPU CFAP410 CH25H CHCHD10 CHCHD7 CHD1 CHI3L2 CHRFAM7A CHST11 CHST15 CHSY1 CHUK CIAO3 CIC CITED2 CKLF CLASRP CLCF1 CLCN6 CLEC10A CLEC12A CLEC12B CLHC1 CLIC1 CLK1 CLMN CLN6 CLSTN3 CLTC CMBL CMKLR1 CNEP1R1 CNIH2 CNN2 CNOT1 COLGALT1 COMMD4 COPA COX5B COX7A2 CPEB4 CPNE8 CPSF1 CPSF4 CPT1A CR1 CRACR2B CREB5 CRELD2 CREM CRK CRKL CRLF2 CRLS1 CRTC2 CRTC3 CSF2RB CSMD1 CSNK1A1 CSNK1D CSNK1E CST7 CTDP1 CTDSP1 CTNNA1 CTNNB1 CTR9 CTSA CTSD CTSG CTSL CTTNBP2 CWC25 CXCL16 CXCL8 CXCR1 CXCR4 CXXC1 CXXC5 CYBC1 CYCS CYFIP1 CYP1B1 CYP27A1 CYP51A1 CYRIA CYSTM1 DAB2 DACH1 DCUN1D3 DCXR DDAH2 DDIT3 DDIT4 DDX21 DDX3Y DDX60L DEF6 DEFB1 DENND2D DENND3 DENND4A DENND4B DERL2 DGAT2 DGCR2 DGKA DHCR7 DHDDS DHRS13 DHX34 DHX38 DICER1 DLC1 DLG4 DMPK DMWD DNAJA4 DNAJB1 DNAJB11 DNAJB14 DNAJB9 DNAJC25 DNAJC8 DNM2 DNMT3A DNTTIP2 DOCK5 DOK3 DPF2 DRC8 DSC2 DSE DSTYK DUSP28 DUSP3 DUSP8 DYNC1LI2 DYSF E2F2 EAF1 EBPL ECD ECE1 ECI1 EGLN2 EGR1 EGR2 EGR3 EHD1 EIF1AY EIF2AK3 EIF4E EIF4E3 EIF4G3 ELF2 ELFN1 ELL ELL2 ELMO2 ELMOD3 EMD EMP1 ENDOG ENGASE ENO1 ENPP2 ENTPD7 EOLA1 EPAS1 EREG ERI1 ERLIN1 ETF1 ETFB ETFDH ETNK1 ETS2 EVA1B EVI5L EXOC2 EZR F11R F5 FAM110B FAM131A FAM20A FAM53C FAM89B FBXL19 FBXO33 FBXO9 FBXW8 FCAR FCER1A FCER2 FCGR1A FCGR2A FCHO2 FDPS FFAR2 FFAR3 FGD4 FKBP11 FKBP5 FKBP8 FLOT1 FLOT2 FLVCR2 FMN1 FNDC3B FOSL1 FOSL2 FOXO3 FOXP4 FPR1 FPR2 FRAT1 FRMD8 FSTL3 FURIN FYN G0S2 GAB2 GADD45GIP1 GALK1 GAPVD1 GAS6 GASK1B GBA1 GBGT1 GCA GDI1 GFI1B GGA1 GGH GHITM GIMAP1 GIMAP6 GK3 GK5 GLB1L GLUL GM2A GMPPB GNA13 GNA15 GNAI3 GNB1 GNG10 GOLGA2 GOLGB1 GOLPH3 GPBAR1 GPCPD1 GPR183 GPR27 GPRC5A GPRIN3 GPX3 GRAMD1A GRK6 GTPBP1 GUK1 GYG1 GZF1 H1-0 H2AZ1 H2BC21 H3-3B H6PD HAPSTR1 HAUS4 HAX1 HBEGF HCST HDAC3 HEATR3 HEATR5B HERPUD1 HES4 HFE HIC1 HIF1A HIP1 HIPK2 HIVEP2 HLX HMGB2 HMGXB4 HMOX1 HNRNPA3 HNRNPF HNRNPH2 HNRNPK HNRNPL HNRNPLL HNRNPM HOXA5 HP HPR HPRT1 HRH2 HRK HS3ST3B1 HSD17B12 HSD3B7 HSDL2 HSH2D HSP90AA1 HSPA13 HSPA1A HSPA1B HSPA5 HSPA6 HSPA8 HSPA9 HTRA4 HTT HYCC2 IBA57 ICAM5 ID1 ID2 IDI1 IDS IDUA IER3 IFI27 IFI27L2 IFITM10 IFITM2 IFNAR2 IFT20 IGF1R IGFBP6 IL10 IL10RA IL1R2 IL1RAP IL1RN IL4R IL7 IMPA2 INAFM1 INAFM2 ING1 INKA2 INPPL1 INTS10 IQCB1 IQSEC1 IRAK3 IRF2BPL IRS1 IRS2 ISG20 ITPKB ITPKC ITPRIP IVNS1ABP JADE3 JAK3 JDP2 JOSD1 JPT1 JUP KAT6A KCNC3 KCNJ15 KCNK13 KCNMA1 KCNN4 KCTD17 KCTD7 KDM5D KDM6B KDSR KIFC3 KLF9 KLHDC7B KLHDC8B KLHL15 KLHL2 KMT2B KNDC1 KRAS KRT10 KSR1 KYNU LACC1 LAIR1 LAMTOR5 LAP3 LAPTM4A LAX1 LBR LDLR LDLRAD3 LENG9 LGALS8 LILRA1 LILRA2 LILRA5 LILRA6 LILRB1 LILRB4 LIMK2 LIPA LIPN LMNB1 LONRF1 LONRF3 LOXHD1 LPAR2 LPCAT1 LPCAT3 LRG1 LRRC37A2 LRRC4 LTB4R LTBR LYAR LYNX1 LYPD2 MAD1L1 MAD2L2 MAEA MAFB MAFF MAFG MAFK MAN1A1 MAN2A2 MAN2B2 MANF MAP1LC3B MAP1S MAP2K1 MAP3K7CL MAP3K8 MAPK14 MAPK7 MARCHF2 MAT2A MAU2 MBD1 MBOAT7 MCEMP1 MCM8 MCOLN1 MCTP2 MDM2 MED16 MED22 MED26 MEF2D MEPCE MERTK MFSD11 MGAT4A MGLL MGST2 MIF MIF4GD MKNK2 MLLT1 MLXIP MMP25 MON1B MON2 MORF4L2 MOSPD3 MPHOSPH6 MRE11 MROH6 MS4A4A MSC MSRB1 MT-ND2 MTCH1 MTHFD2 MTHFR MTHFS MTMR6 MTRR MTX1 MUC1 MUL1 MVB12B MVD MVP MXD1 MYC MYO1C NABP1 NANS NARF NCF4 NCSTN NDEL1 NDRG1 NDST2 NDUFA13 NDUFA7 NDUFAF8 NDUFB3 NDUFB9 NDUFC1 NDUFS7 NECTIN2 NEDD9 NEURL1 NFE2 NFIL3 NFKBIB NIBAN1 NIBAN2 NICOL1 NISCH NKG7 NLRC5 NLRP6 NME1 NOCT NOP58 NOTCH1 NQO2 NR1H2 NR4A1 NR4A2 NR4A3 NRG1 NSFL1C NSMAF NSMF NT5C2 NTNG2 NTPCR NUAK2 NUMB NUP58 NUP98 NXF1 OAT ORAI3 OSBPL8 OSM OTOF OTUD1 OTULINL OXSR1 P2RY1 P2RY2 P4HB PACSIN2 PADI2 PAG1 PALM PAPSS2 PARP9 PCGF3 PCNX4 PCSK5 PDE4D PDGFC PDK4 PEAK3 PEF1 PELI1 PER1 PER2 PFKFB3 PFKFB4 PGAM1 PGS1 PHACTR1 PHC2 PHF20L1 PHF21A PHYKPL PICK1 PIK3AP1 PIM1 PIM2 PIM3 PIP4P1 PITPNA PJA2 PLAC8 PLAUR PLB1 PLCG2 PLCXD1 PLEKHB2 PLEKHG2 PLEKHG3 PLIN3 PLIN4 PLIN5 PLK2 PLK3 PLPP3 PLPPR2 PLSCR1 PNKD PNMA1 PNP PNPLA8 POFUT2 POLR2L POP4 POR PPARD PPARG PPIF PPP1CB PPP1R11 PPP1R3B PPP2CA PPP2CB PPP2R1A PPP2R1B PRDX2 PREB PREX1 PRKCA PRMT9 PROK2 PRPS1 PRR5 PRR7 PRSS21 PSD4 PSMB2 PSMB3 PSMB6 PSMC4 PSMD1 PSMD12 PSMD13 PTP4A3 PTPN1 PTPN12 PTPN18 PTPN2 PTPRJ PTTG1IP PTX3 PURB PXK PXN PYGL QPCT QRICH1 R3HDM4 RAB17 RAB1A RAB1B RAB20 RAB24 RAB3IL1 RAB4B RAB5C RAB5IF RAB7A RABGEF1 RAD23A RALBP1 RALGDS RAP1GAP2 RAP2B RASA2 RB1 RBCK1 RBM39 RBM47 RBM5 RBMS1 RBPJ RCBTB1 RCOR1 RDH5 RELA RETN REXO1 RFX1 RFX2 RGCC RGMA RHBDD2 RHBDF2 RHOBTB3 RIPOR2 RIT1 RNASEH2C RNASET2 RNF10 RNF11 RNF141 RNF144B RNF146 RNF149 RNF167 RNF24 RNF44 RNPEP ROCK1 ROMO1 RPRD1B RRAGA RRM2 RRP7A RTL8C RTN4 RTN4RL2 RUNX1 RYBP S100A12 S1PR3 S1PR4 SAMD4B SAMSN1 SAP30 SBNO2 SCAF1 SCAND1 SCAPER SCARB1 SCML1 SCN1B SCO2 SCYL1 SDC2 SDCBP SDE2 SDF2 SDF2L1 SDF4 SEC14L1 SEC16A SEC24D SEC61G SECTM1 SEH1L SEL1L3 SELENOK SELENOO SELENOT SELPLG SEMA6B SEPHS2 SEPTIN2 SEPTIN4 SEPTIN6 SERINC1 SERINC2 SERPINB10 SERPINB2 SERPINB9 SERTAD1 SERTAD2 SESN2 SF3B4 SFT2D3 SFTPD SGK1 SGMS1 SGMS2 SH2B2 SH3BP5 SH3GL1 SH3GLB2 SH3PXD2B SH3RF3 SH3TC1 SHB SHISA5 SHMT1 SIGLEC14 SIGLEC7 SIGLEC9 SIPA1L2 SIRPB1 SIRPB2 SKI SLA SLC11A1 SLC11A2 SLC12A9 SLC15A4 SLC16A3 SLC16A6 SLC16A7 SLC19A2 SLC1A3 SLC20A1 SLC22A13 SLC22A4 SLC24A4 SLC25A19 SLC25A20 SLC25A37 SLC25A44 SLC26A8 SLC2A1 SLC2A14 SLC2A3 SLC31A2 SLC36A4 SLC38A2 SLC39A1 SLC39A11 SLC39A3 SLC39A7 SLC39A8 SLC44A1 SLC46A2 SLC49A4 SLC5A6 SLC66A2 SLC6A6 SLC75A1 SLC7A5 SLC8B1 SLC9A9 SLCO4A1 SMAP2 SMARCB1 SMARCD3 SMDT1 SMG1 SMOX SMPDL3A SMURF1 SNAP23 SNAPC1 SNCA SNED1 SNIP1 SNRNP27 SNRPB SNX18 SNX20 SNX21 SNX9 SOCS1 SOCS3 SOCS4 SORL1 SPAG5 SPATA13 SPATA2L SPCS1 SPG7 SPHK1 SPINT2 SPRY2 SPTLC2 SRA1 SREBF2 SRSF1 SRSF11 SRSF2 SSH1 SSH2 ST14 ST3GAL2 STAB1 STAT3 STAT5B STEAP4 STING1 STK17A STK3 STOM STX2 STX7 STYXL1 SUGT1 SULT1A1 SUPT5H SURF4 SUSD3 SWAP70 SYAP1 SYNE1 SZT2 TACSTD2 TAGLN2 TAMALIN TBC1D10C TBC1D14 TBC1D15 TBC1D8 TDG TDRD9 TECPR2 TEDC1 TERF2IP TET2 TEX14 TFE3 TFG TFRC TGIF1 THAP2 THBD THBS1 TIMM10B TIMP1 TINF2 TIPARP TIPE2 TLE3 TLE4 TLK2 TLR2 TLR4 TMBIM6 TMC6 TMED8 TMEM121B TMEM160 TMEM184B TMEM185B TMEM259 TMEM35B TMEM39A TMEM51 TMEM59 TMEM63B TMEM87B TMSB4Y TMT1B TMTC1 TMTC2 TNFRSF10C TNFRSF10D TNFRSF1A TNFRSF1B TNFRSF21 TNFRSF8 TNKS TNNI2 TOLLIP TOM1 TOMM40L TOP1 TOR4A TOX4 TP53BP2 TP53I11 TP53I3 TP53INP2 TPK1 TPM4 TPST2 TRA2B TRABD TRAF1 TRAPPC5 TREML2 TRIB1 TRIM11 TRIM25 TRIM8 TRMT6 TRPV4 TSEN34 TSHZ3 TSPAN14 TSPAN17 TSPAN4 TSSC4 TTC19 TTC39B TTLL3 TTLL5 TUBA1A TUBB6 TUFM TULP4 TUSC2 TXLNA TXNDC11 TXNRD2 U2AF2 UAP1 UBA6 UBALD2 UBAP1 UBE2F UBE2H UBE2J1 UBE2K UBN1 UBTD1 UBXN4 ULBP1 ULK3 UPP1 UQCR11 UROD USB1 USP32 USP36 USP37 USP53 USP9X USP9Y UTF1 UTY VAMP1 VAPA VCPKMT VDAC2 VEGFA VENTX VNN2 VPS28 VPS37A VPS9D1 VSIR WASF1 WBP2 WDFY3 WDR1 WDR26 WDR45 WRN WSB1 WWC3 XBP1 XKR8 XPO6 XRCC5 XRCC6 XRN2 XRRA1 YBX3 YIF1B YIPF1 YTHDF3 YWHAB YWHAG ZBTB16 ZBTB43 ZBTB47 ZBTB48 ZC3HAV1 ZDHHC20 ZFAND2A ZFY ZNF141 ZNF207 ZNF394 ZNF410 ZNF414 ZNF438 ZNF467 ZNF503 ZNF593 ZNF628 ZNF668 ZNF703 ZNF708 ZNF787 ZRANB1 ZSWIM6
Column: mmc1.docx-2-Gene

Genes (526): ABCA7 ABHD17B ABI3 ACAP1 ACTN4 ACYP2 ADGRG1 AGK AKAP17A AKNA ANKRD44 AP1G2 APBA2 ARAP1 ARAP2 AREG ARHGAP26 ARID5B ARL4C ARPC1B ARRDC2 ARRDC3 ATF3 ATF7IP ATG2A ATG9A ATP2B1 ATP5PO ATP9A AUTS2 B3GNT7 B4GALT1 BCL11B BCL3 BCR BMP2 BNC2 BPTF BRD1 BTG1 BTG2 BTN2A2 BTN3A1 BTN3A3 CASP8 CASZ1 CBLB CCDC88C CCL3 CCL4 CCL5 CCM2 CCND3 CCNL1 CCNL2 CD247 CD38 CD3E CD55 CD69 CD8A CD93 CD99 CDC25B CDK5R1 CDK5RAP3 CDKN1B CEBPB CEBPD CEMIP2 CENPC CEP78 CH25H CHD1 CHD2 CHIC2 CHMP4B CHST11 CHST2 CHURC1 CLDND1 CLEC12A CLEC12B CLEC2B CLEC2D CLIC3 CLK1 CMKLR1 CNN2 CNOT6L CNTRL COL5A3 COLGALT2 COMMD4 CRACR2B CRAMP1 CREBRF CREBZF CREM CRKL CSNK1A1 CSNK1D CST7 CTDP1 CTU2 CXCR4 CXCR6 CYBRD1 CYTIP CYTL1 DCXR DDI2 DDIT4 DDTL DDX39A DDX3Y DEF6 DENND6A DHRS3 DHX36 DNAJC18 DNTTIP2 DOCK2 DPP9 DPYD DTHD1 DUSP2 DUSP8 DYM DYNLT1 DYSF EGLN2 EIF1AY ELL2 ENC1 ENGASE ENO1 EOLA1 EPB41 ERBB2 ERN1 ERRFI1 EXOC4 F2R FAM177A1 FAM43A FAM78A FASLG FBXO33 FBXW4 FBXW7 FCGR3A FCRL3 FCRL6 FGFBP2 FGL2 FKBP5 FKBP8 FOSL2 FOXP1 FRAT2 FTH1 FXYD5 FXYD7 GALC GALNT10 GBP2 GCH1 GCHFR GFI1 GFOD1 GGNBP2 GIMAP1 GIMAP5 GIMAP6 GIMAP7 GIMAP8 GK5 GLRX GLYCTK GMIP GNB2 GNLY GOLGA6L6 GOLGA8B GPATCH8 GPCPD1 GPR141 GPR171 GPR65 GRIK4 GRK5 GRK6 GSAP GTPBP1 GTPBP6 GUK1 GZMA GZMB GZMK GZMM H1-10 H1-3 H2AC15 H2BC21 H3-3B HAVCR2 HBP1 HECA HEG1 HIPK2 HNRNPL HPGD HS3ST3B1 HSD17B11 HSP90AA1 HTT ID2 IDI1 IFI16 IFNGR1 IKBKB IKZF2 IL18RAP IL4R IL7R INSIG1 IQSEC1 IRAK3 IRF2BPL IRF4 IRS2 ISG20 ITCH ITGAX ITK ITM2A ITPKB ITPRIP IVNS1ABP JAK3 JMJD1C JMY JOSD1 JUN KAT2B KAT6A KCNAB2 KCNK6 KDM3A KDM5D KIR2DL4 KLF13 KLF3 KLF9 KLRC1 KLRC3 KLRC4 KLRG1 KMT2E LAIR1 LAMTOR4 LAT LAX1 LBH LCK LDLR LEPROTL1 LGALS1 LGALS9C LIPH LPCAT1 LPIN2 LRRC37A2 LRRC8B LSM7 LUC7L LYAR MAD1L1 MADD MAP2K3 MAP3K8 MDM4 MED13L MED16 MEF2D METRNL MGAT4A MICA MICAL1 MKLN1 MLKL MRE11 MSL2 MT-ND2 MT1X MT2A MTCH1 MTSS1 MUC20 MX1 MYBL1 MYO1F MYSM1 NAMPT NARF NCAM1 NEIL1 NFE2L2 NFIL3 NFKBIB NFKBIZ NKTR NOP58 NPC1 NPDC1 NR4A2 NR4A3 NSMF NTPCR OBSCN OPHN1 ORAI3 OSBPL5 OXNAD1 P2RY11 P2RY8 PCNX4 PDE4B PDE4D PDE7A PDLIM1 PDXK PDZD4 PDZD8 PER1 PFKFB3 PGGHG PHF19 PHF21A PIK3IP1 PIK3R1 PIK3R5 PIM2 PLAAT4 PLEKHG3 PLEKHO1 PLTP PLXNA4 PMAIP1 PPP1CB PPP2R5C PPP4R3A PRDM1 PRKCQ PRR5L PRSS21 PSMB9 PSTPIP1 PTGDR PTGDS PTPN4 PTPRE PUM1 PYHIN1 R3HDM4 RAB5IF RALGDS RAP1GAP2 RAP2B RASA2 RASGEF1B RASSF1 RASSF4 RBCK1 RBM12 RBM38 RBM39 RBM5 RBM6 REL RGS1 RGS2 RHOB RHOH RMDN3 RNF125 RNF149 RNF166 RNF44 RNH1 ROBO3 RPTOR RRP7A RUNX1 RUNX3 S1PR4 S1PR5 SAMHD1 SAMSN1 SATB1 SBF1 SCAND1 SDSL SELENOK SH2D1B SH2D2A SH3BP2 SIGLEC9 SIPA1L2 SIRAL2 SKAP2 SKI SLA SLA2 SLAMF6 SLAMF7 SLC12A8 SLC15A4 SLC16A3 SLC4A7 SLC5A6 SLC7A5 SMAGP SMAP2 SOCS1 SPCS1 SPOCK2 SPON2 SPSB3 SQSTM1 SRA1 SRSF3 SSBP3 SSH2 STAT3 STAT4 STX8 STXBP2 SYNE2 SYTL2 SYTL3 TAGAP TAGLN2 TAMALIN TATDN2 TBC1D1 TBC1D10C TBC1D9B TC2N TENT5C TESPA1 TET2 TFEB TGFBR3 TGIF1 THEMIS2 THUMPD1 TIGIT TIMP1 TLE1 TMC6 TMCC3 TMEM140 TMEM175 TMEM259 TMEM273 TMEM50A TMSB4Y TNFRSF13C TNFRSF1B TNFSF8 TNFSF9 TNIK TNNT3 TOMM7 TP53INP1 TP53INP2 TPST2 TRAF1 TRIM26 TRIM38 TRIR TSC22D3 TSPYL2 TSSC4 TTC13 TTLL3 TUBGCP6 TXK TYK2 TYROBP UAP1 UBALD2 UBR4 USP36 USP9Y UTRN UTY VIM VPS26A VPS37B VPS53 VSIR WHRN WWC3 XAF1 XRRA1 YBX3 YES1 YPEL3 YWHAB ZAP70 ZBED4 ZBP1 ZBTB1 ZBTB16 ZEB2 ZFP36 ZFY ZMYND8 ZNF331 ZNF394 ZNF655 ZNF831 ZRANB2
Column: mmc1.docx-3-Gene

Genes (1611): AAK1 AASDHPPT ABCA1 ABCA2 ABCA7 ABCE1 ABCF1 ABHD3 ACAA2 ACADVL ACAP1 ACO2 ACOT9 ACSF3 ACTN4 ACTR1A ACTR2 ACTR3 ADAM12 ADAR ADD2 ADGRE5 ADK ADPRM ADTRP AEBP2 AFF3 AFF4 AGAP2 AGFG1 AGMAT AGPS AHNAK AHRR AIF1L AIM2 AJAP1 AK5 AKAP1 AKAP17A AKAP8 AKIRIN2 AKR1B1 AKT1 AKT2 ALG13 ANAPC5 ANGPT1 ANKDD1A ANKLE2 ANKRD10 ANKRD11 ANKRD12 ANKRD17 ANKRD18A ANKRD55 ANXA1 ANXA2R ANXA7 AP1G2 AP2A2 AP3M2 APBA2 APH1A APOBEC3C APOBEC3G APOL3 APOL6 APRT ARAF ARAP1 ARF5 ARF6 ARFGAP2 ARFGAP3 ARHGAP25 ARHGAP26 ARHGAP27 ARHGAP8 ARHGDIA ARHGEF3 ARID1A ARID4B ARID5A ARID5B ARIH1 ARIH2 ARL14EP ARL16 ARL4C ARL6IP4 ARL6IP5 ARL8B ARPC1B ARPC3 ARPC5L ARPP19 ARRDC2 ASB2 ASCC3 ASXL1 ATAD2B ATF6 ATIC ATP10A ATP13A1 ATP2B1 ATP2B4 ATP5F1B ATP5MF ATP5PO ATP6V0A2 ATP6V0C ATP6V0E1 ATP6V1E1 ATP6V1F ATP8A1 ATR ATXN7 AURKAIP1 AURKB AUTS2 AVEN B3GALT6 B3GAT3 B3GNT2 B4GALT1 BACH1 BAG1 BAG3 BATF BAX BAZ1A BBC3 BBLN BCL2L11 BCL2L13 BCL3 BCL6 BECN1 BICDL1 BIRC2 BIRC3 BIRC5 BIRC6 BLOC1S1 BPNT2 BRI3 BST2 BTAF1 BTBD1 BTG1 BTG2 BUD23 BZW2 C20orf204 C2CD5 CALCOCO2 CALHM6 CAMK2D CAND1 CANT1 CAPN1 CAPRIN1 CAPZB CARM1 CARS2 CASC3 CASP8 CBFB CBLB CCDC122 CCDC141 CCDC163 CCDC167 CCDC85B CCDC88C CCL5 CCNB2 CCND1 CCND3 CCNDBP1 CCNE2 CCNL1 CCNL2 CCNT1 CCR5 CCR7 CD2 CD226 CD28 CD38 CD55 CD69 CD81 CD83 CD84 CD99 CDC14A CDC16 CDC42SE2 CDC50A CDHR2 CDK1 CDK12 CDK17 CDK5RAP3 CDKN1B CDKN2D CDV3 CEBPB CEBPZ CELF1 CELSR1 CEMIP2 CENPM CEP55 CERS2 CERS6 CERT1 CFAP73 CFAP97 CFL2 CFLAR CH25H CHD1 CHD7 CHIC2 CHMP1B CHMP4A CHMP4B CHP1 CHST11 CHTOP CLASRP CLDND1 CLEC2B CLIC1 CLIC3 CLIP1 CLK3 CLK4 CLMB CLNS1A CLTA CMBL CMTM3 CMTM6 CMTM7 CMTM8 CNOT6L CNP CNTRL COL5A3 COMT COPB1 COPS2 CORO7 COTL1 COX14 CPM CPNE1 CPSF1 CPT1A CR1 CRACDL CRACR2B CRB3 CRBN CREBRF CREG1 CREM CRISPLD2 CRKL CRTC2 CRTC3 CRYBG1 CRYGN CSF1 CSK CSNK1A1 CSNK1D CSNK1G2 CSRNP1 CSTF2T CTDNEP1 CTDP1 CTLA4 CTNNBL1 CTPS1 CTR9 CTSA CTSS CUBN CUL4A CWF19L1 CXCR6 CYB5R3 CYBA CYBC1 CYBRD1 CYCS CYLD CYRIB CZIB DAPK2 DARS1 DCAF7 DCAF8 DCTD DCTN1 DCXR DDIT3 DDIT4 DDX21 DDX23 DDX24 DDX27 DDX39A DDX3Y DDX42 DDX54 DDX56 DEAF1 DEF6 DELE1 DENND1A DENND2D DENND4A DENND4B DENND6A DEPP1 DGUOK DHX30 DHX36 DHX38 DIMT1 DIP2A DIS3 DKC1 DLGAP5 DNAJA1 DNAJB14 DNAJB9 DNAJC2 DNAJC24 DNAJC5 DNASE1L1 DNM2 DNMT1 DNPEP DNPH1 DNTTIP2 DOCK2 DOCK8 DOT1L DPP4 DPP9 DSC1 DTHD1 DTNBP1 DTX1 DTX3L DUS1L DUS3L DUSP16 DUSP2 DUSP5 DYM DYNC1LI2 DYNC2I1 DYNLRB1 DYRK2 E2F3 EAPP ECE1 ECH1 EDA EDC4 EEF1A2 EEFSEC EFHD2 EFTUD2 EGLN2 EGR3 EHMT1 EIF1AY EIF2AK1 EIF2S1 EIF3A EIF4A3 EIF4E3 EIF4G1 EIF6 ELF1 ELK3 ELL2 ELMO1 ELMO2 ELOVL5 ELP1 EMC10 EML4 ENGASE ENO1 EOLA1 EPC2 EPSTI1 ERCC1 ERCC3 ERGIC2 ERICH1 ERO1A ETF1 ETNK1 ETV6 ETV7 EXOC4 EXOC7 EXOC8 EXOSC6 EXOSC7 EZR FABP2 FAM107B FAM111B FAM120B FAM177A1 FAM184A FAM43A FAM89A FAM89B FAM91A1 FAN1 FAR1 FAS FASN FBXL16 FBXO32 FBXO7 FBXW2 FBXW7 FGFR1 FKBP11 FKBP5 FKBP8 FLNB FLOT1 FLOT2 FMN1 FNBP4 FOS FOSB FOSL2 FOXK1 FOXK2 FOXN2 FOXO1 FRAT2 FRMD4B FST FTL FURIN FUT8 FYTTD1 GADD45A GADD45B GADD45GIP1 GAK GALT GATD1 GBP1 GBP2 GBP4 GBP5 GCH1 GDI1 GGNBP2 GHITM GIMAP1 GIMAP4 GIMAP5 GIMAP6 GIMAP8 GIPC1 GLRX GLS GLUD1 GMIP GNA13 GNAI3 GNB1 GNB2 GNB5 GNG10 GNL1 GNL3 GNLY GOLGA6L6 GOLGA7 GOLGA8B GOLPH3 GOLT1B GPCPD1 GPI GPR132 GPR15 GPR155 GPR171 GPR183 GPR19 GPR34 GPRIN3 GPT2 GPX4 GREM2 GRINA GRIPAP1 GRK5 GRK6 GRPEL1 GSPT1 GSTK1 GTF2F1 GTPBP1 GTPBP4 GTPBP6 GUK1 GZMB GZMK GZMM H3-3B HAGH HAPLN3 HAUS3 HBEGF HBP1 HCFC1 HCLS1 HDAC10 HDGFL3 HEATR1 HEATR3 HELB HELZ HERC1 HERC4 HERPUD1 HES4 HEXD HIC1 HIF1A HIGD2A HIPK1 HIVEP2 HLF HM13 HMCES HMG20B HNRNPF HNRNPH2 HNRNPK HNRNPL HPCAL1 HPS1 HS3ST3B1 HSP90AA1 HSP90AB1 HSPD1 HSPH1 HTR6 HUWE1 IARS1 IBTK ICA1 ICOS ID1 ID2 IDH2 IDI1 IDS IFFO2 IFI16 IFI27L2 IFIH1 IFNAR2 IFNG IFRD1 IGFBP4 IKBKB IKZF3 IKZF5 IL10 IL11RA IL18R1 IL1R1 IL1R2 IL21R IL2RB IL4R IL7 ILDR2 INAFM2 ING3 INO80D INPP5A INPP5D INPPL1 INSL3 INTS10 INTS4 INTS8 IP6K1 IRAK1 IRAK4 IRF1 IRF2 IRF2BPL IRF3 IRF4 IRF7 IRF9 ISG15 ISY1 ITGA4 ITGA6 ITK ITM2A ITM2B ITPK1 ITPR2 ITPRIP ITSN2 IVNS1ABP IWS1 JAG2 JAK3 JMJD1C JMJD6 JMY JOSD1 JUN KANSL2 KAT6A KBTBD2 KCNA3 KCNAB2 KCNK5 KDM3B KDM5D KDSR KHSRP KIAA0319L KIF26B KIF2C KIF5B KLF16 KLF3 KLF6 KLF7 KLF9 KLHL12 KLHL15 KLHL2 KLHL36 KLHL5 KLRD1 KLRG1 KLRK1 KMT2B KPNA3 KRAS KRI1 LACC1 LAG3 LAMTOR2 LAMTOR4 LAP3 LASP1 LDLR LENG9 LGALS4 LGALS8 LGALS9 LGALS9C LIMD1 LIMK2 LIMS2 LINS1 LITAF LMBRD1 LMNB1 LNPEP LONP2 LPAR2 LPAR5 LPAR6 LPCAT1 LPCAT4 LPIN1 LPIN2 LPP LRBA LRCH3 LRFN2 LRIG1 LRP10 LRRC37A2 LRRC41 LRRC58 LRRC8B LRRC8C LSG1 LSM7 LTB4R LTBP3 LUC7L LY6E MAD1L1 MADCAM1 MAF MAFF MAFK MAGED1 MAGEF1 MAGEH1 MALT1 MAML2 MAN1A1 MAN2A2 MAN2B2 MAP2K3 MAP3K3 MAP3K5 MAP4 MAP4K1 MAP7 MAPK14 MAPK1IP1L MAPK3 MAPK8IP3 MARCHF5 MARCHF6 MARK3 MAT2A MAT2B MATK MAVS MAZ MBP MCF2L2 MCM3 MCM3AP MCM6 MCM7 MCMBP MCPH1 MCRS1 MCUB MDM2 MED13L MED16 MEF2A MEPCE METTL23 METTL26 METTL27 METTL3 MFSD6 MGAT2 MGAT4A MGAT4B MGAT5B MIB1 MIDN MIF MIF4GD MIOS MKI67 MKNK2 MLF2 MLKL MMP24OS MMP9 MNMIP1 MOAP1 MOCS1 MON1B MORC3 MORF4L1 MPPED2 MPRIP MPV17 MRFAP1 MROH1 MSH6 MSI2 MT-ND2 MT1E MT2A MTA3 MTCH1 MTERF4 MTFR1 MTHFD1L MTHFD2 MTMR3 MTPN MTRR MTSS2 MVB12B MVP MX1 MXD4 MYBBP1A MYC MYCBP2 MYD88 MYDGF MYLIP MYO1F MYO9B N4BP2 NAA15 NAA25 NAA60 NAB1 NABP1 NACC1 NAMPT NANS NAP1L4 NAPA NARF NARS1 NBR1 NCBP2 NCBP2AS2 NCDN NCK2 NDUFA9 NDUFAB1 NDUFAF8 NDUFB11 NDUFB8 NDUFB9 NDUFS1 NDUFS7 NDUFV1 NDUFV2 NELFA NELFCD NELL2 NEMF NEMP2 NETO2 NF2 NFATC1 NFATC2 NFE2L1 NFE2L2 NFIL3 NFKB2 NFKBIA NFKBIB NFKBIZ NGRN NHP2 NINJ1 NIPAL3 NKG7 NKTR NLRC3 NLRC5 NME1 NME2 NMI NOB1 NOCT NOL9 NOLC1 NONO NOP14 NOP16 NOP58 NOTCH1 NPDC1 NPEPL1 NPEPPS NPIPB15 NPLOC4 NPRL3 NR1H2 NR4A1 NR4A2 NR4A3 NRARP NRN1 NSMAF NSMCE3 NSUN2 NT5C2 NT5DC2 NT5DC3 NT5E NTPCR NUCB1 NUDC NUMA1 NUP153 NUP160 NUP50 NUP98 NXF1 NXT1 OCM2 OGDH OGT ORMDL1 OTUD5 OXLD1 OXNAD1 OXR1 P2RX5 P2RY11 PA2G4 PACSIN2 PAF1 PAG1 PAK2 PALM2AKAP2 PAQR7 PARP9 PARVG PAXX PCBP1 PCBP2 PCED1A PCED1B PCGF3 PCGF5 PCLAF PCNT PCNX4 PCSK5 PCSK7 PDCD1 PDCD6 PDCL PDE3B PDE4B PDE4D PDE6G PDK1 PEBP1 PECR PEDS1 PEF1 PELI1 PER1 PGAP6 PGD PGLS PGRMC2 PHACTR2 PHC2 PHC3 PHF10 PHF11 PHF14 PHF19 PHF20L1 PHF21A PHF8 PHYKPL PI4KA PICALM PIEZO1 PIGL PIH1D1 PIK3IP1 PIM1 PIM2 PIM3 PIP4P1 PIP5K1A PITPNC1 PITPNM1 PITRM1 PKP2 PLAAT4 PLAC8 PLCL1 PLEKHB2 PLK3 PLPBP PLPP2 PLS3 PLXNA4 PMAIP1 PMF1 PML PMPCB PNMA8A PNN PNPLA8 POLD2 POLDIP2 POLR2E POLR2F POLR2L POLR3E PPA1 PPAN PPHLN1 PPIA PPIF PPP1CB PPP1R11 PPP1R15A PPP1R15B PPP1R16B PPP1R18 PPP1R35 PPP1R9B PPP2CA PPP2R1B PPP2R5C PPP2R5D PPP3CA PPP3R1 PPP4R3A PPP6R1 PPP6R3 PPRC1 PPTC7 PQBP1 PRDM1 PRDX2 PREX1 PRG4 PRKAB1 PRKAR1A PRKCA PRKCB PRKCH PRKDC PRKRA PRMT1 PRP4K PRPF40A PRPF6 PRPS1 PRR3 PRR5 PRR7 PRRC2C PRRG2 PRSS21 PRSS27 PSMA1 PSMB10 PSMB2 PSMB4 PSMB9 PSMC4 PSMD13 PSMD3 PSMG2 PTBP1 PTGDR PTGER2 PTGER4 PTGES2 PTH2 PTK2B PTPN1 PTPN20 PTPN4 PTPN6 PTPRE PTPRJ PTTG1IP PURB PXN R3HDM2 R3HDM4 RAB10 RAB11FIP2 RAB11FIP4 RAB1B RAB21 RAB22A RAB24 RAB27A RAB2A RAB35 RAB4B RAB5A RAB5B RAB5C RAB5IF RAB7A RABEP1 RABGAP1L RABGGTB RALBP1 RALGDS RAP2B RAPGEF6 RASA1 RASA2 RASA3 RASAL1 RASGRF2 RASGRP4 RB1 RB1CC1 RBCK1 RBM10 RBM11 RBM15B RBM19 RBM26 RBM27 RBM39 RBM5 RBM6 RC3H2 RCC2 RCL1 REC8 REL RELA RELB RELT REPS1 RER1 RETREG2 REXO2 RFFL RFX5 RGS1 RGS14 RGS16 RGS19 RHOH RHOT2 RICTOR RIPK1 RNASET2 RNF10 RNF126 RNF144A RNF149 RNF157 RNF166 RNF17 RNF187 RNF19A RNF213 RNF44 RNH1 RNMT RNPEPL1 RNPS1 RO60 RORA RRAS2 RREB1 RRM2 RRP1B RRP36 RRP7A RSF1 RSU1 RTCA RTF1 RUFY1 RUNDC3B RUNX1 RUNX3 RUVBL1 RXRB RYBP S100A4 S100B S100PBP SACM1L SAFB SAFB2 SAMD10 SARDH SAT1 SAYSD1 SBF1 SBNO2 SCAF11 SCAF8 SCAMP3 SCAMP4 SCAND1 SCML1 SCML4 SCRN1 SDCBP SDE2 SDF4 SDSL SEC14L1 SEC16A SECISBP2 SEH1L SELENOF SELENOK SELENON SELP SELPLG SEMA4D SEPHS2 SERBP1 SERF2 SERINC5 SERPINB1 SERPINB6 SERPINB9 SESN1 SESN3 SETBP1 SF3A1 SF3B1 SF3B3 SFI1 SFMBT2 SFPQ SFT2D1 SFXN1 SGK1 SGMS1 SH3BGRL3 SH3GLB2 SH3YL1 SHISAL2A SIDT1 SIGMAR1 SIN3A SIPA1L2 SIVA1 SKA1 SKIL SLA SLAMF6 SLC12A9 SLC16A1 SLC25A38 SLC25A39 SLC2A3 SLC2A8 SLC3A2 SLC44A5 SLC4A7 SLC5A6 SLC71A1 SLC7A5 SLC7A8 SLC8B1 SLC9A8 SLCO4A1 SLMAP SMAD3 SMAP2 SMARCA2 SMARCC1 SMCO4 SMDT1 SMG1 SMG5 SMOX SMPD4 SNAPC1 SNN SNRNP40 SNRNP70 SNRPA1 SNRPB SNU13 SNX1 SNX17 SNX20 SOCS1 SOCS3 SOD1 SORBS3 SOX18 SP110 SPAG9 SPCS1 SPOCK2 SPRED3 SPSB3 SPTAN1 SPTY2D1 SQSTM1 SRA1 SREBF1 SREBF2 SRF SRGN SRM SRP54 SRP72 SRPK1 SRRM2 SRSF11 SRSF2 SRSF3 SRSF4 SRSF8 SRSF9 SS18 SSBP4 SSH2 SSRP1 ST6GALNAC1 ST6GALNAC3 ST8SIA4 STAG1 STARD3 STAT1 STAT2 STAT3 STAT5A STAT5B STAT6 STING1 STK11 STK17A STK39 STOM STRAP STUB1 STX10 STX11 STX2 STX4 STX5 STXBP2 STXBP3 SULT1B1 SUPT5H SUPT6H SUSD3 SUSD6 SYMPK SYNE2 SYNGAP1 SYNGR2 SYNJ2 SYTL1 SZRD1 TAB2 TACC3 TAF1D TAF4B TAGLN2 TAPBP TARS3 TATDN2 TBC1D1 TBC1D14 TBC1D15 TBC1D2B TBC1D4 TBC1D9B TBCB TBCD TBL1XR1 TBX21 TBXA2R TCEANC TCERG1 TCF20 TCIRG1 TCOF1 TEC TENT5C TERF2 TFCP2 TFEB TFRC TGFBR2 THADA THAP2 THAP4 THEMIS2 THRAP3 THUMPD1 TIA1 TIAL1 TIFA TIMM10 TIMM10B TIMM13 TIMP1 TINF2 TIPARP TK1 TLE4 TLK2 TM9SF3 TMC6 TMEM106B TMEM131L TMEM134 TMEM140 TMEM204 TMEM238 TMEM243 TMEM259 TMEM87A TMEM88 TMF1 TNFRSF10B TNFRSF13C TNFRSF1B TNFRSF25 TNFRSF8 TNFSF10 TNFSF8 TNIK TNIP2 TNKS TNRC6A TOGARAM2 TOMM20 TOMM22 TOMM40L TOP1 TOP2A TP53 TP53I3 TP53INP1 TP53INP2 TPGS2 TPM4 TPP1 TPP2 TPR TPST2 TPX2 TRA2B TRABD TRADD TRAF1 TRAF4 TRAF7 TRAFD1 TRANK1 TRAPPC10 TRAPPC6A TRDMT1 TRIB1 TRIB2 TRIM22 TRIM27 TRIM8 TRIP12 TRMT1 TRMT10C TRPC4AP TRPM7 TSHZ3 TSLIG3B TSPAN14 TSPO TSPYL4 TTC21B TTC39B TTLL3 TUBGCP6 TUFM TULP4 TUT7 TXK TXLNA TXNDC11 TYK2 TYMS U2SURP UBA3 UBA6 UBALD2 UBAP2L UBASH3B UBE2G2 UBE2H UBE2I UBE2L6 UBE2O UBE2Q1 UBE2R2 UBE2Z UBR4 UBTF UBXN11 UBXN4 UGCG ULBP2 UNC13D UPB1 UPF3A USP10 USP14 USP15 USP24 USP3 USP32 USP33 USP34 USP36 USP48 USP53 USP9Y UTRN UTY UVRAG UXS1 VAMP5 VDAC1 VMP1 VPS13B VPS26B VPS28 VPS37B VPS39 VPS4A VPS4B VSIR VTI1A WDFY2 WDR36 WDR43 WDR6 WDR74 WDR75 WDR83OS WDR86 WHAMM WIPI2 WIZ WWC1 WWC3 WWP1 XBP1 XPC XPO6 XRCC6 XRN1 XRN2 XRRA1 YARS1 YBX1 YBX3 YIPF4 YTHDC2 YTHDF2 YTHDF3 YWHAB YWHAE YWHAQ ZAP70 ZBTB1 ZBTB10 ZBTB32 ZC3H12D ZC3H15 ZC3H7B ZCCHC18 ZDHHC18 ZDHHC3 ZDHHC8 ZER1 ZFC3H1 ZFP36 ZFP36L1 ZFP91 ZFY ZMAT2 ZNF101 ZNF141 ZNF217 ZNF24 ZNF267 ZNF292 ZNF331 ZNF394 ZNF410 ZNF414 ZNF460 ZNF493 ZNF595 ZNF655 ZNF66 ZNF689 ZNF831 ZNRF1 ZNRF2 ZRANB2 ZXDC ZZEF1 ZZZ3
Column: mmc1.docx-5-Gene

Paper: PMC13639470
